Paper: PMC6361614
Source: Rummagene, which extracts columns of genes from supplementary tables. Genes are given as human symbols even where the study used another organism, and not in the table's order.

Column: elife-42426-supp5.xlsx-Sheet1-Unnamed_1
Caption: interconnectivity scores ranging from 14 to 96 (Figure 3B, Figure 3—figure supplement 1A and **Supplementary file 5**)  Subclusters clustered by MCODE analysis.Twelve highly interconnected functional subclusters were extracted from STRING network by MCODE analysis. Interconnectivity scores ranged from 14 to 96. Genes from each cluster were listed
Genes (65): EIF2S1, EIF2S2, EIF2S3, EIF3A, EIF3B, EIF3C, EIF3D, EIF3E, EIF3F, EIF3H, EIF3I, EIF3J, EIF3L, EIF3M, EIF4A1, EIF4A2, EIF4B, EIF4E, EIF4G1, EIF5B, PABPC1, RPL10, RPL10A, RPL12, RPL13, RPL15, RPL18, RPL19, RPL23, RPL23A, RPL24, RPL28, RPL3, RPL30, RPL32, RPL35, RPL36, RPL4, RPL5, RPL6, RPL7, RPL7A, RPL9, RPLP0, RPLP2, RPS10, RPS12, RPS13, RPS14, RPS15A, RPS16, RPS18, RPS2, RPS21, RPS24, RPS27A, RPS3, RPS3A, RPS4X, RPS5, RPS6, RPS7, RPS8, RPS9, RPSA

Column: elife-42426-supp5.xlsx-Sheet1-Unnamed_2
Genes (66): ANAPC2, ANAPC5, ANAPC7, AURKA, AURKB, BUB3, CDC27, CDK1, CDK2, CUL1, CUL3, ITCH, NUP133, NUP153, NUP155, NUP160, NUP188, NUP205, NUP210, NUP214, NUP35, NUP37, NUP43, NUP50, NUP54, NUP62, NUP85, NUP88, NUP93, PSMA1, PSMA3, PSMA4, PSMA5, PSMA6, PSMA7, PSMB3, PSMB4, PSMB5, PSMB7, PSMB8, PSMB9, PSMC1, PSMC2, PSMC3, PSMC4, PSMC5, PSMC6, PSMD1, PSMD11, PSMD12, PSMD13, PSMD14, PSMD2, PSMD3, PSMD4, PSMD5, PSMD7, PSMD8, PSMD9, PSME2, PSME3, PSME4, RAE1, RANBP2, RELA, TPR

Column: elife-42426-supp5.xlsx-Sheet1-Unnamed_3
Genes (74): AAK1, ACTR2, AGFG1, AP2A1, AP2A2, AP2B1, AP2M1, ARCN1, ARF1, ARFGAP1, ARFGAP2, ARFGAP3, ARPC5, BIN1, CD55, CLTC, COPA, COPB1, COPB2, COPE, COPG1, COPG2, COPZ1, CTTN, DAB2, DCTN1, DCTN2, DCTN4, DNM2, DYNC1H1, DYNC1I2, DYNC1LI2, DYNLL1, EGFR, EPN1, EPS15, GAK, GAPVD1, GBF1, GOSR2, HIP1, HIP1R, KIF11, KIF15, KIF2A, KIF4A, KIF5B, KLC1, KLC2, LDLR, M6PR, PACSIN3, PICALM, PIK3C2A, RAB1A, RAB1B, RAB5A, RAB5B, RAB5C, RACGAP1, SCARB2, SH3GL1, SPTAN1, SPTBN1, SPTBN2, TFRC, TGOLN2, TMED10, TMED3, TMED9, USO1, VAMP3, VAMP4, VAMP7

Column: elife-42426-supp5.xlsx-Sheet1-Unnamed_4
Genes (22): ATG7, FBXO22, FBXO6, HECTD1, HECTD3, HERC4, HUWE1, LMO7, LRSAM1, LTN1, RNF25, TRIP12, UBA1, UBA3, UBA5, UBA6, UBAC1, UBE2K, UBE2O, UBE3A, UBR4, UFL1

Column: elife-42426-supp5.xlsx-Sheet1-Unnamed_5
Genes (21): CCNH, CDK7, COPS2, CUL4A, CUL4B, DDB1, EP300, ERCC2, ERCC6, GTF2H3, LIG3, MNAT1, PCNA, POLD2, POLE3, RFC2, RFC3, RFC4, RFC5, RPA1, TCEA1

Column: elife-42426-supp5.xlsx-Sheet1-Unnamed_6
Genes (17): CLASP1, CLASP2, CLIP1, KNTC1, NDC80, NDE1, NUDC, PDS5A, PDS5B, RANGAP1, RCC2, SEC13, SMC1A, SMC3, STAG2, XPO1, ZW10

Column: elife-42426-supp5.xlsx-Sheet1-Unnamed_7
Genes (16): CCNK, CCNT1, CDK9, GTF2A1, GTF2A2, GTF2B, GTF2E1, GTF2E2, INTS1, INTS2, INTS3, POU2F1, RPRD1A, RPRD1B, RPRD2, TAF9

Column: elife-42426-supp5.xlsx-Sheet1-Unnamed_8
Genes (15): GADD45GIP1, MRPL19, MRPL39, MRPL47, MRPL49, MRPL50, MRPL53, MRPS17, MRPS22, MRPS25, MRPS26, MRPS27, MRRF, PTCD3, TSFM

Column: elife-42426-supp5.xlsx-Sheet1-Unnamed_9; elife-42426-supp5.xlsx-Sheet1-Unnamed_10
Genes (15): ACTR1A, AKAP9, HAUS8, HSP90AA1, NEDD1, RAB8A, TUBA1A, TUBA4A, TUBB, TUBB4B, TUBG1, TUBGCP2, TUBGCP3, YWHAE, YWHAG

Column: elife-42426-supp5.xlsx-Sheet1-Unnamed_11
Genes (15): AP1B1, AP1G1, AP1S1, AP1S2, AP3B1, BLOC1S1, CLINT1, CPD, FTH1, FTL, PUM1, SNAPIN, SNX2, SNX5, TPD52
